Paper: PMC6087764
Gene lists read by software from the paper's tables and supplementary files (Rummagene). Names were converted to human gene symbols, whatever the organism studied; row order is not kept.

Column: fphar-09-00841.nxml--Gene
Caption: of ZZW in the treatment of FD, 61 active components and 133 targets (Table **2**)  The information of the related targets of ZZWABCB1ABCB4ABCC1ABCC2ABCC3ABCG2ABL1ACEACP1ADIPOQADORA1ADORA2AADORA3ADRA1AADRA1BADRA1DADRB1ADRB2ADRB3ALDH2ALPIAMY1AAMY2AAOC3APPARBCL6BDNFBMP2CAMK2ACAMK2BCBR1CCKCCL11CCL2CCR4CD80CELA1CHRNA7CNR1CNR2CREB1CTSKCYP1A2CYP2C19CYP3A4DPP4DRD2DRD3EGFRESR1ESR2FAAHFGF2FOSFUT4GABRA3GABRB3GABRG2GHRLGLO1GSK3BHDAC6HIF1AHMOX1HTR3AIGF2RIL13IL2IL5IL8JUNKCNA3MAOAMAOBMAP2K7MAP3K7MAPK8MAPTMCL1MMP1MMP12MMP9NFKB1NOS1NOS2NOS3NQO1NR1I2NR4A2ODC1OPRD1OPRK1OPRL1OPRM1PARP1PDE11APDE4APDE4DPIK3CAPIK3CGPLA2G1BPLAAPLGPPARDPPARGPRKCBPRKCGPTGS1PTGS2RARARELRELASHBGSLC6A2SLC6A3SLC6A4SNCASRD5A1STAT3SYKTACR1TACR2TACR3TERTTLR4TNFRSF1ATNNI3TP53TTRVDRVEGFAXDH
Genes (133): ABCB1 ABCB4 ABCC1 ABCC2 ABCC3 ABCG2 ABL1 ACE ACP1 ADIPOQ ADORA1 ADORA2A ADORA3 ADRA1A ADRA1B ADRA1D ADRB1 ADRB2 ADRB3 ALDH2 ALPI AMY1A AMY2A AOC3 APP AR BCL6 BDNF BMP2 CAMK2A CAMK2B CBR1 CCK CCL11 CCL2 CCR4 CD80 CELA1 CHRNA7 CNR1 CNR2 CREB1 CTSK CXCL8 CYP1A2 CYP2C19 CYP3A4 DPP4 DRD2 DRD3 EGFR ESR1 ESR2 FAAH FGF2 FOS FUT4 GABRA3 GABRB3 GABRG2 GHRL GLO1 GSK3B HDAC6 HIF1A HMOX1 HTR3A IGF2R IL13 IL2 IL5 JUN KCNA3 MAOA MAOB MAP2K7 MAP3K7 MAPK8 MAPT MCL1 MMP1 MMP12 MMP9 NFKB1 NOS1 NOS2 NOS3 NQO1 NR1I2 NR4A2 ODC1 OPRD1 OPRK1 OPRL1 OPRM1 PARP1 PDE11A PDE4A PDE4D PIK3CA PIK3CG PLA2G1B PLAA PLG PPARD PPARG PRKCB PRKCG PTGS1 PTGS2 RARA REL RELA SHBG SLC6A2 SLC6A3 SLC6A4 SNCA SRD5A1 STAT3 SYK TACR1 TACR2 TACR3 TERT TLR4 TNFRSF1A TNNI3 TP53 TTR VDR VEGFA XDH
